Paper: PMC3755079
Gene lists read by software from the paper's tables and supplementary files (Rummagene). Names were converted to human gene symbols, whatever the organism studied; row order is not kept.

Column: cc-12-2291.nxml--Substrate_specific_adaptors
Caption: the role of CUL3-based ligases in both proteolytic and non-proteolytic regulation of protein kinases (**Table 1**)  Table 1. The list of protein kinases that are direct substrates of CUL3-based E3-ligases in mammalian cellsKLHL9/13/21KLHL18KLHL22SPOPKEAP1/KLHL19KLHL20KLHL3
Genes (5): KLHL18, KLHL20, KLHL22, KLHL3, SPOP
